Paper: PMC11120839
Source: Rummagene, which extracts columns of genes from supplementary tables. Genes are given as human symbols even where the study used another organism, and not in the table's order.

Column: ijms-25-05257.nxml-Table_1-Gene
Genes (5): CARD8, DPP6, CMYA5, ADGRF1, SPEF2
